Gene lists read by software from the paper's tables and supplementary files (Rummagene). Names were converted to human gene symbols, whatever the organism studied; row order is not kept.

Genes (1589): A1CF, AAMP, ABCB1, ABCC3, ABCF1, ABCF2, ABHD11, ABHD17C, ABHD2, ABLIM1, ABLIM2, ABO, ACADVL, ACBD3, ACOX1, ACSL5, ACTG1, ACTL6A, ACTN1, ACTN4, ADAM9, ADAR, ADGRG1, ADH5, ADI1, AFDN, AGPS, AGR2, AGRN, AGT, AHCY, AIFM1, AIFM2, AIG1, AIMP2, AJUBA, AK2, AK3, AKAP1, AKAP7, AKAP9, AKR1C1, AKR1C3, ALB, ALCAM, ALDH1A1, ALDH2, ALDH3A2, ALDH4A1, ALDH7A1, ALG3, ALYREF, AMBP, AMOTL2, ANKLE2, ANKRD10, ANKRD22, ANP32A, ANP32B, ANPEP, ANXA13, ANXA2, ANXA3, ANXA4, AOC1, AP1G2, AP1M2, APBB2, APCDD1, APEX1, APH1A, APIP, APLP2, APOL1, APOOL, APP, ARAF, ARF1, ARF3, ARFGAP1, ARFGEF1, ARFIP2, ARGLU1, ARHGAP12, ARHGAP32, ARHGAP5, ARHGEF10L, ARHGEF12, ARHGEF35, ARHGEF40, ARL1, ARL5B, ARMC10, ARPC1A, ARRDC1, ARSD, ARSL, ASAP2, ASCL2, ASPH, ASPSCR1, ASS1, ATF3, ATF6, ATIC, ATN1, ATP10B, ATP11A, ATP1A1, ATP1B1, ATP2A2, ATP5F1A, ATP5F1B, ATP5F1C, ATP5F1E, ATP5IF1, ATP5MC1, ATP5MC2, ATP5MC3, ATP5ME, ATP5MF, ATP5MG, ATP5MJ, ATP5MK, ATP5PB, ATP5PD, ATP5PF, ATP5PO, ATP6V1C1, ATP6V1D, ATP9A, ATXN7L3B, AVL9, AXIN2, AZGP1, B3GNT3, B3GNT5, B4GALT5, BAAT, BACE2, BAIAP2L1, BAIAP2L2, BAMBI, BANF1, BATF2, BAZ2B, BBC3, BCAP31, BCAR1, BCL10, BCL11A, BCL2L1, BCL2L15, BCL7A, BCL9L, BEND7, BEX3, BICC1, BICDL2, BKGD, BMAL2, BMP2, BMP4, BNIP5, BOP1, BRCC3, BRD7, BRI3, BRI3BP, BSPRY, BTF3, BUD23, BZW2, C1GALT1C1, C1orf198, C2, C3, C5orf24, C6orf132, C8orf82, C9orf152, CA2, CAAP1, CAB39L, CALR, CAMK2N1, CANT1, CANX, CAPN1, CAPN6, CAPNS1, CAPRIN1, CARM1, CARS2, CASK, CAST, CASZ1, CAV2, CBX3, CCDC125, CCDC47, CCDC90B, CCL2, CCL20, CCL28, CCN1, CCND1, CCT2, CCT3, CCT5, CCT6A, CCT8, CD151, CD164, CD24, CD276, CD2AP, CD46, CD47, CD59, CD63, CD9, CDC16, CDC25B, CDC42BPB, CDC42EP1, CDC42EP4, CDC50B, CDCA7, CDCP1, CDH1, CDH17, CDH3, CDH6, CDK4, CDK6, CDK7, CDKN1C, CDKN2A, CDX1, CDX2, CEACAM1, CEACAM5, CEACAM6, CEBPG, CEMIP, CENPV, CENPW, CEP170B, CERS2, CERS6, CFAP97, CFDP1, CFTR, CGN, CHCHD7, CHD7, CHDH, CHKA, CHMP3, CHMP4B, CHMP4C, CHMP5, CHP1, CHPT1, CITED4, CKAP4, CKAP5, CLCN3, CLDN1, CLDN10, CLDN2, CLDN3, CLDN4, CLDN7, CLNS1A, CLPX, CLRN3, CLTA, CLTC, CLU, CMAS, CMBL, CMTM8, CNDP2, CNN3, CNOT11, CNOT12, CNP, COA3, COA6, COBL, COG3, COL17A1, COL27A1, COL9A3, COMT, COPA, COPB2, COPG1, COPZ1, COX20, COX6A1, COX6C, COXFA4L3, CPNE3, CRABP2, CREB5, CREG1, CRIPTO, CRLS1, CRYZ, CS, CSE1L, CSNK2A1, CSPP1, CST3, CSTB, CTBP2, CTDSPL, CTNNA1, CTNNB1, CTNND1, CTTN, CUL4A, CUX1, CWC15, CX3CL1, CXADR, CXCL1, CXCL10, CXCL11, CXCL2, CXCL3, CXCL6, CXCL9, CXXC5, CYB561, CYB5A, CYB5B, CYC1, CYP3A5, CYSTM1, DAB2IP, DACH1, DARS1, DAZAP1, DBN1, DCAF12, DCAF13, DCBLD2, DCDC2, DCTPP1, DDAH1, DDAH2, DDB1, DDR1, DDRGK1, DDX1, DDX18, DDX21, DDX52, DECR1, DEFA5, DEFB1, DEK, DEPP1, DHCR24, DHRS7, DHX15, DHX29, DHX32, DIAPH2, DIS3, DKC1, DKK4, DLG3, DLGAP4, DMKN, DNAJC15, DNAJC19, DNAJC2, DNAJC22, DNMBP, DNPEP, DNPH1, DNTTIP1, DOCK5, DPEP1, DPY30, DPYSL2, DSC2, DSG2, DSP, DST, DSTN, DTX2, DTX3L, DUSP23, DUSP6, DYNC1I2, DYNC1LI2, DYNC2I2, DYNLRB1, EBAG9, EBNA1BP2, EBPL, EDAR, EDN1, EEPD1, EFNA1, EFNB1, EFNB2, EGFR, EGR1, EHBP1, EHF, EI24, EIF1AX, EIF2AK1, EIF2AK2, EIF2S2, EIF2S3, EIF3A, EIF3B, EIF3E, EIF3H, EIF3I, EIF4G1, EIF5A, EIF5B, EIF6, ELF3, ELOB, ELOC, EMC4, EMP2, ENAH, ENC1, ENO1, ENTPD2, ENTPD6, ENY2, EPB41L1, EPB41L2, EPCAM, EPHA2, EPHB2, EPHB3, EPN1, EPPK1, EPS8, EPS8L2, EPS8L3, EPSTI1, ERBB2, ERBB3, ERG28, ERGIC1, ERH, ERO1A, ERRFI1, ESD, ESF1, ESRP1, ETS2, ETV4, ETV7, EXT1, F11R, FAHD1, FAM169A, FAM171A1, FAM221A, FAM234A, FAM3C, FAM91A1, FARP1, FARP2, FARSB, FAT1, FBL, FBRSL1, FCF1, FERMT1, FGA, FGB, FGD6, FGFR2, FGFR3, FGFR4, FGG, FGGY, FHL2, FILIP1L, FKBP2, FKBP3, FKBP9, FLNB, FLRT3, FNBP1L, FNDC3B, FNTA, FOSL1, FOXA1, FOXA2, FOXA3, FOXO3, FOXP4, FOXQ1, FSTL3, FUT2, FUT3, FUT4, FZD10, FZD5, G3BP1, G6PC3, GABRE, GAD1, GADD45A, GALE, GALNT3, GATA6, GATAD1, GATM, GBP1, GCNT3, GCSH, GDA, GDF15, GDI2, GFPT1, GFUS, GGCT, GGH, GID8, GIGYF1, GJB1, GJB3, GLCE, GLIS3, GLO1, GLRX2, GMDS, GMNN, GMPR, GNG12, GNG4, GNL3, GNPNAT1, GOLGA4, GOLGA7, GOLGB1, GOLIM4, GOLM1, GORASP2, GPAT4, GPATCH4, GPC4, GPR155, GPR160, GPRC5A, GPT2, GPX2, GRB7, GRHL2, GRINA, GRTP1, GSDMB, GSDMD, GSTO1, GSTP1, GTF2F2, GTF2I, GTF2IRD1, GTPBP2, GTPBP4, H1-0, H2AC6, HACD3, HADHB, HBEGF, HDAC2, HDGF, HEBP2, HELZ2, HES1, HHEX, HHLA2, HIBADH, HINT1, HIP1R, HK2, HKDC1, HMGA1, HMGB1, HMGB3, HMGN1, HNF1B, HNF4A, HNMT, HNRNPA2B1, HNRNPAB, HNRNPC, HNRNPD, HNRNPH2, HNRNPK, HNRNPL, HNRNPU, HOXA10, HOXA3, HOXA7, HOXA9, HOXB5, HOXB6, HOXB7, HOXB8, HOXB9, HSBP1, HSD17B10, HSD17B12, HSD3B7, HSP90AB1, HSP90B1, HSPA4, HSPA5, HSPA9, HSPB1, HTATIP2, HUNK, HYOU1, ID1, IDH1, IER3, IFI27, IFI6, IFIH1, IFIT3, IFITM1, IFITM3, IFNGR2, IFT57, IGF2BP2, IGFBP2, IGSF8, IL18, IL22RA1, IMPDH2, INAVA, INF2, INHBB, INO80C, INSR, INTS8, IP6K2, IPO5, IPO7, IRAK1, IRF1, IRF2BP2, IRF6, IRS2, ISG15, ITGA2, ITGA3, ITGA6, ITGB1, ITGB4, ITGB5, ITGB6, ITGB8, ITIH2, ITIH5, ITPKC, ITPRID2, IWS1, JAG1, JPH1, JPT1, JPT2, JUP, KARS1, KBTBD2, KCNQ1, KCTD14, KCTD3, KDELR1, KDELR2, KDM1A, KDM5B, KDM5C, KDM7A, KHSRP, KIAA1671, KIF12, KIF16B, KIF3B, KIF5B, KIF9, KIFAP3, KIFC3, KIZ, KLF10, KLF3, KLF5, KLK10, KPNA3, KREMEN1, KRT17, KRT18, KRT19, KRT23, KRT5, KRT7, KRT8, KRT80, KRTCAP3, KTN1, KYNU, L1TD1, LAD1, LAMA3, LAMA5, LAMB3, LAMC1, LAMC2, LAMP1, LAMP2, LAP3, LAPTM4A, LAPTM4B, LARP1, LARP4, LBR, LCN2, LDLR, LENG8, LEPROT, LGALS3, LGALS3BP, LGALS4, LGALS9, LGMN, LGR5, LGR6, LIF, LLGL2, LMO7, LPGAT1, LRATD1, LRATD2, LRCH1, LRG1, LRP10, LRP5, LRPPRC, LRRC58, LRRC59, LRRC8A, LSM5, LSR, LTAP1, LTBR, LUC7L3, LURAP1L, LYPLA1, LYPLA2, LYPLAL1, LZTS3, MACC1, MACROH2A1, MAFK, MAGI1, MAL2, MALL, MALSU1, MANSC1, MAOA, MAOB, MAP3K13, MAP3K20, MAP3K21, MAP4, MAP7, MAPK13, MAPK14, MARCKSL1, MARVELD2, MARVELD3, MAVS, MCCC2, MCF2L, MCM4, MCM7, MDK, MED4, MELTF, MESD, MEST, MET, METAP2, METTL5, MEX3A, MEX3D, MFSD6, MGAT4B, MGLL, MGST1, MGST2, MGST3, MIA2, MID1, MISP, MKLN1, MKRN1, MLEC, MLF2, MLLT1, MLLT3, MLPH, MLXIP, MLXIPL, MMP14, MMP15, MMP24OS, MMP7, MOB3B, MOGAT3, MORF4L2, MPST, MPZL1, MRGBP, MRPL13, MRPL14, MRPL15, MRPL20, MRPL3, MRPL51, MRPL52, MRPS10, MRPS18B, MRPS23, MRPS31, MRPS33, MRPS34, MRPS35, MRRF, MSI2, MSMO1, MSRB1, MSRB2, MSX1, MT1E, MTCH2, MTDH, MTIF3, MTMR11, MTPN, MTSS1, MTURN, MTUS1, MUC1, MUC13, MUC3A, MUCL1, MX1, MYB, MYC, MYH14, MYL12B, MYO10, MYO1B, MYO1C, MYO1D, MYO5C, MYO6, MYO7B, MYRF, NAA20, NAV2, NAXD, NAXE, NBN, NCEH1, NCKAP1, NCOA7, NCOR2, NCSTN, NDFIP2, NDUFA1, NDUFA12, NDUFAB1, NDUFB2, NDUFB3, NDUFB4, NDUFB9, NDUFC1, NDUFS2, NEBL, NECTIN2, NEDD4L, NEK3, NET1, NEURL3, NFE2L1, NFE2L3, NFIA, NFIB, NFIC, NFIX, NHSL1, NHSL3, NIBAN2, NIFK, NIPAL2, NKAPD1, NKD1, NLN, NME1, NMI, NNMT, NOL7, NOLC1, NONO, NOP16, NOP56, NOTUM, NOX1, NPAS2, NPM1, NPNT, NQO1, NR2F2, NRARP, NRCAM, NSUN2, NT5C, NT5C3A, NUAK2, NUB1, NUCKS1, NUCLEOLIN, NUDT15, NUDT5, NUTF2, OAF, OAS1, OAS2, OAS3, OCLN, OLA1, ORMDL2, OVOL1, OXR1, P4HB, PA2G4, PABPC1, PABPN1, PAFAH1B2, PAH, PAICS, PAIP1, PAK1, PARD6B, PARP14, PARP4, PARP9, PATJ, PAWR, PBX1, PCBD1, PCCA, PCK1, PCK2, PCLO, PCYOX1, PDCD2L, PDCD5, PDCD6, PDCD6IP, PDHA1, PDIA3, PDIA4, PDIA6, PDLIM1, PDLIM5, PDLIM7, PDP1, PDXDC1, PDZD8, PDZK1IP1, PEBP1, PERP, PEX11B, PFDN2, PGRMC1, PHB1, PHC2, PHF11, PHF14, PHGR1, PHLDA2, PIGC, PIGR, PKM, PKP2, PKP3, PKP4, PLAAT3, PLCB4, PLEC, PLEK2, PLEKHA1, PLEKHA5, PLEKHB1, PLEKHG3, PLEKHS1, PLK2, PLOD2, PLOD3, PLP2, PLPP2, PLS1, PLS3, PLSCR1, PLXNB1, PLXNB2, PMEPA1, PML, PNKD, PNN, PNPT1, POF1B, POGK, POLD2, POLR1D, POMP, PON2, PPA1, PPA2, PPCS, PPDPF, PPFIBP1, PPIA, PPIC, PPP1R14B, PPP1R1B, PPP2CB, PPP4C, PRAC1, PRAG1, PRDX1, PRDX3, PRDX4, PRDX5, PRELID3B, PROM1, PROX1, PRP4K, PRPF19, PRPF40A, PRR15, PRR15L, PRRG4, PRSS22, PRSS3, PRSS8, PRXL2A, PSMA3, PSMA4, PSMB1, PSMB2, PSMB4, PSMB5, PSMB7, PSMB8, PSMB9, PSMC1, PSMC2, PSMD11, PSMD13, PSMD14, PSMD4, PSMD7, PSME3, PSMF1, PSMG1, PSORS1C1, PTBP3, PTCD3, PTGFRN, PTK2, PTK6, PTMS, PTPA, PTPN12, PTPN14, PTPN3, PTPRF, PTPRK, PTTG1IP, PUF60, PUM1, PUS7, PXN, PYCR1, PYGB, QDPR, QPCT, QPRT, QSOX1, RAB10, RAB11A, RAB11FIP1, RAB15, RAB17, RAB1A, RAB25, RAB2A, RAB32, RAB3IP, RAB5B, RAB7A, RABGAP1, RABL6, RAC1, RACK1, RAD23B, RALA, RALGAPA2, RAN, RARS1, RASEF, RASSF7, RB1CC1, RBBP7, RBCK1, RBIS, RBM47, RBP1, RBP4, RBPMS, RCC2, RCN1, RDH10, RDH11, REPIN1, RERE, RFK, RHBDF1, RHOB, RHOBTB3, RHOU, RHPN2, RIDA, RIGI, RIN2, RIPK4, RND1, RND3, RNF128, RNF170, RNF187, RNF43, RNF5, RNPS1, ROCK2, ROMO1, RPF2, RPL7L1, RPL8, RPN1, RPN2, RPS20, RPS27L, RRBP1, RRM2B, RRP15, RSL1D1, RTF2, RTKN, RTL8A, RTN3, RTRAF, RYK, S100A10, S100A11, S100A13, S100A14, S100A16, S100A6, S100P, SACK1H, SAMD1, SAMD5, SAP18, SAV1, SBSPON, SCARB2, SCCPDH, SCD, SCD5, SCML1, SCNN1A, SCRN1, SDAD1, SDC1, SDC4, SDHC, SDR16C5, SEC31A, SEC61G, SEC63, SELENBP1, SELENOF, SELENOP, SELENOS, SEM1, SEMA4B, SEMA6A, SEPHS2, SERINC2, SERINC3, SERINC5, SERPINA1, SERPINB1, SERPINB5, SERPINB6, SERPINE1, SERPINE2, SERPING1, SESTD1, SET, SETD5, SEZ6L2, SF3B4, SFN, SFSWAP, SH3BGRL2, SH3BP4, SH3YL1, SHB, SHC2, SHISA5, SHROOM1, SHROOM3, SHTN1, SINHCAF, SLC12A2, SLC16A1, SLC1A5, SLC22A5, SLC25A13, SLC25A23, SLC25A25, SLC25A39, SLC25A5, SLC29A1, SLC2A1, SLC35D2, SLC37A4, SLC39A14, SLC39A4, SLC39A5, SLC40A1, SLC44A1, SLC44A4, SLC4A2, SLC4A4, SLC5A1, SLC67A1, SLC7A8, SLIRP, SLPI, SMAD5, SMAGP, SMARCA4, SMARCC1, SMARCD1, SMARCD2, SMIM14, SMIM15, SMIM19, SMIM22, SMOX, SMS, SND1, SNRPC, SNRPD1, SNRPD3, SNRPE, SNRPF, SNRPG, SNTB1, SNX7, SOCS6, SOD2, SORBS2, SORD, SOWAHC, SOX4, SOX9, SP1, SP5, SPATS2L, SPIN1, SPINK1, SPINT1, SPINT2, SPP1, SPPL3, SPR, SPRY2, SPTAN1, SPTBN1, SPTLC1, SPTSSA, SQSTM1, SRC, SREBF2, SRF, SRI, SRP9, SRPK1, SRSF10, SSB, SSBP1, SSBP3, SSRP1, ST14, STAP2, STARD10, STAT1, STAT6, STAU1, STEAP1, STK24, STK38L, STRIT1, STX3, STXBP1, STXBP6, SUGT1, SUMF2, SUPT16H, SYBU, SYK, SYNCRIP, SYNGR2, SYNJ2, SYNJ2BP, SYPL1, SYT7, TACSTD2, TAGLN2, TAP1, TAP2, TARDBP, TATDN1, TAX1BP1, TBC1D23, TBCA, TBX3, TCAF1, TCEA1, TCEAL4, TCEAL9, TCERG1, TCF12, TCF7L2, TCIM, TEAD1, TEAD3, TEAD4, TECR, TENT5A, TES, TESC, TFDP1, TFF3, TFG, TFPI, TGFA, TGFB2, TGFBI, TGM2, TGS1, THOC2, THOC3, THOC7, TICAM1, TIMM13, TIMM23, TINAGL1, TIPRL, TJP1, TLCD4, TM4SF1, TM7SF3, TM9SF2, TM9SF3, TM9SF4, TMBIM1, TMBIM6, TMC4, TMC5, TMCC1, TMCO1, TMED10, TMED2, TMED9, TMEM106B, TMEM123, TMEM176A, TMEM176B, TMEM205, TMEM214, TMEM219, TMEM245, TMEM258, TMEM33, TMEM45B, TMEM54, TMEM63A, TMEM68, TMEM87A, TMEM97, TMEM98, TMPRSS2, TMPRSS3, TMPRSS4, TNC, TNFAIP1, TNFAIP2, TNFRSF10B, TNFRSF11B, TNFRSF12A, TNFRSF21, TNFSF10, TNS4, TOB1, TOM1L1, TOMM20, TOMM70, TOP1, TOR1AIP2, TOX3, TPD52L1, TPI1, TPM1, TPM4, TPP2, TPRKB, TRABD2A, TRAF3IP2, TRAF4, TRAM1, TRAP1, TRIB1, TRIM15, TRIM2, TRIM24, TRIM31, TRIM4, TRIM47, TRIM56, TRIM8, TRIO, TRIOBP, TRIP10, TRIP6, TRNP1, TRUB2, TSC22D1, TSEN34, TSG101, TSN, TSPAN15, TSPAN3, TSPAN6, TSPAN8, TST, TSTD1, TTYH3, TUBA1C, TUFM, TUFT1, TWF1, TXN, TXNDC17, TXNRD1, U2SURP, UBA1, UBAP2L, UBE2H, UBE2I, UBE2K, UBE2L6, UBE2R2, UBE2V2, UBE2Z, UBR4, UBXN4, UCHL3, UFM1, UGCG, UGDH, UGGT2, UGT2A3, UGT2B15, ULK1, UMPS, UNC50, UPF3A, UQCRQ, USH1C, USP6NL, USP7, UTP14A, UTP4, VDAC1, VEGFA, VEZF1, VEZT, VIL1, VKORC1L1, VMP1, VNN1, VPS25, VPS35, VPS36, VPS54, VSIG10, VSIG2, VSNL1, VTN, VWA1, WARS1, WASHC1, WASL, WDR43, WEE1, WFDC2, WFS1, WLS, WNK2, WWC1, WWP1, WWTR1, XAF1, XIAP, XPOT, XRCC5, XRN2, YAP1, YBX3, YIPF3, YIPF6, YWHAB, YWHAE, YWHAG, YWHAZ, ZBTB18, ZBTB20, ZBTB7A, ZC3H13, ZC3H15, ZDHHC9, ZFP36L1, ZG16B, ZKSCAN1, ZMAT2, ZMIZ2, ZMYND8, ZNF146, ZNF195, ZNF3, ZNF462, ZNF503, ZNF511, ZNF593, ZNF638, ZNF664, ZNF703, ZNF706, ZNHIT1, ZRANB2, ZSWIM4
Column: JCMM-28-e70142-s003.xlsx-Table_S7-Table_S7_The_characteristic_genes_of_Epi-11_cells_that_were_related_to_metastasis_in_the_scRNA-seq

Genes (1573): A1CF, AAMP, ABCB1, ABCC3, ABCF1, ABCF2, ABHD11, ABHD17C, ABHD2, ABLIM1, ABLIM2, ABO, ACADVL, ACBD3, ACOX1, ACSL5, ACTG1, ACTL6A, ACTN1, ACTN4, ADAM9, ADAR, ADGRG1, ADH5, ADI1, AFDN, AGPS, AGR2, AGRN, AGT, AHCY, AIFM1, AIFM2, AIG1, AIMP2, AJUBA, AK2, AK3, AKAP1, AKAP7, AKAP9, AKR1C1, AKR1C3, ALB, ALCAM, ALDH1A1, ALDH2, ALDH3A2, ALDH4A1, ALDH7A1, ALG3, ALYREF, AMBP, AMOTL2, ANKLE2, ANKRD10, ANKRD22, ANP32A, ANP32B, ANPEP, ANXA13, ANXA2, ANXA3, ANXA4, AOC1, AP1G2, AP1M2, APBB2, APCDD1, APEX1, APH1A, APIP, APLP2, APOL1, APOOL, APP, ARAF, ARF1, ARF3, ARFGAP1, ARFGEF1, ARFIP2, ARGLU1, ARHGAP12, ARHGAP32, ARHGAP5, ARHGEF10L, ARHGEF12, ARHGEF35, ARHGEF40, ARL1, ARL5B, ARMC10, ARPC1A, ARRDC1, ARSD, ASAP2, ASCL2, ASPH, ASPSCR1, ASS1, ATF3, ATF6, ATIC, ATN1, ATP10B, ATP11A, ATP1A1, ATP1B1, ATP2A2, ATP5F1A, ATP5F1B, ATP5F1C, ATP5F1E, ATP5IF1, ATP5MC1, ATP5MC2, ATP5MC3, ATP5ME, ATP5MF, ATP5MG, ATP5MJ, ATP5MK, ATP5PB, ATP5PD, ATP5PF, ATP5PO, ATP6V1C1, ATP6V1D, ATP9A, ATXN7L3B, AVL9, AXIN2, AZGP1, B3GNT3, B3GNT5, B4GALT5, BAAT, BACE2, BAIAP2L1, BAIAP2L2, BAMBI, BANF1, BATF2, BAZ2B, BBC3, BCAP31, BCAR1, BCL10, BCL11A, BCL2L1, BCL2L15, BCL7A, BCL9L, BEND7, BEX3, BICC1, BICDL2, BKGD, BMAL2, BMP2, BMP4, BOP1, BRCC3, BRD7, BRI3, BRI3BP, BSPRY, BTF3, BUD23, BZW2, C1GALT1C1, C1orf198, C2, C3, C5orf24, C6orf132, C8orf82, C9orf152, CA2, CAAP1, CAB39L, CALR, CAMK2N1, CANT1, CANX, CAPN1, CAPN6, CAPNS1, CAPRIN1, CARM1, CARS2, CASK, CAST, CASZ1, CAV2, CBX3, CCDC125, CCDC47, CCDC90B, CCL2, CCL20, CCL28, CCND1, CCT2, CCT3, CCT5, CCT6A, CCT8, CD151, CD164, CD24, CD276, CD2AP, CD46, CD47, CD59, CD63, CD9, CDC16, CDC25B, CDC42BPB, CDC42EP1, CDC42EP4, CDC50B, CDCA7, CDCP1, CDH1, CDH17, CDH3, CDH6, CDK4, CDK6, CDK7, CDKN1C, CDKN2A, CDX1, CDX2, CEACAM1, CEACAM5, CEACAM6, CEBPG, CEMIP, CENPV, CENPW, CEP170B, CERS2, CERS6, CFAP97, CFDP1, CFTR, CGN, CHCHD7, CHD7, CHDH, CHKA, CHMP3, CHMP4B, CHMP4C, CHMP5, CHP1, CHPT1, CITED4, CKAP4, CKAP5, CLCN3, CLDN1, CLDN10, CLDN2, CLDN3, CLDN4, CLDN7, CLNS1A, CLPX, CLRN3, CLTA, CLTC, CLU, CMAS, CMBL, CMTM8, CNDP2, CNN3, CNOT11, CNOT12, CNP, COA3, COA6, COBL, COG3, COL17A1, COL27A1, COL9A3, COMT, COPA, COPB2, COPG1, COPZ1, COX20, COX6A1, COX6C, COXFA4L3, CPNE3, CRABP2, CREB5, CREG1, CRIPTO, CRLS1, CRYZ, CS, CSE1L, CSNK2A1, CSPP1, CST3, CSTB, CTBP2, CTDSPL, CTNNA1, CTNNB1, CTNND1, CTTN, CUL4A, CUX1, CWC15, CX3CL1, CXADR, CXCL1, CXCL10, CXCL11, CXCL2, CXCL3, CXCL6, CXCL9, CXXC5, CYB561, CYB5A, CYB5B, CYC1, CYP3A5, CYSTM1, DAB2IP, DACH1, DAZAP1, DBN1, DCAF12, DCAF13, DCBLD2, DCDC2, DCTPP1, DDAH1, DDAH2, DDB1, DDR1, DDRGK1, DDX1, DDX18, DDX21, DDX52, DECR1, DEFA5, DEFB1, DEK, DEPP1, DHCR24, DHRS7, DHX15, DHX29, DHX32, DIAPH2, DIS3, DKC1, DKK4, DLG3, DLGAP4, DMKN, DNAJC15, DNAJC19, DNAJC2, DNAJC22, DNMBP, DNPEP, DNPH1, DNTTIP1, DOCK5, DPEP1, DPY30, DPYSL2, DSC2, DSG2, DSP, DST, DSTN, DTX2, DTX3L, DUSP23, DUSP6, DYNC1I2, DYNC1LI2, DYNC2I2, DYNLRB1, EBAG9, EBNA1BP2, EBPL, EDAR, EDN1, EEPD1, EFNA1, EFNB1, EFNB2, EGFR, EGR1, EHBP1, EHF, EI24, EIF1AX, EIF2AK1, EIF2AK2, EIF2S2, EIF2S3, EIF3A, EIF3B, EIF3E, EIF3H, EIF3I, EIF4G1, EIF5A, EIF5B, EIF6, ELF3, ELOB, ELOC, EMC4, EMP2, ENAH, ENC1, ENO1, ENTPD2, ENTPD6, ENY2, EPB41L1, EPB41L2, EPCAM, EPHA2, EPHB2, EPHB3, EPN1, EPPK1, EPS8, EPS8L2, EPS8L3, EPSTI1, ERBB2, ERBB3, ERG28, ERGIC1, ERH, ERO1A, ERRFI1, ESD, ESF1, ESRP1, ETS2, ETV4, ETV7, EXT1, F11R, FAHD1, FAM169A, FAM171A1, FAM221A, FAM234A, FAM3C, FAM91A1, FARP1, FARP2, FARSB, FAT1, FBL, FBRSL1, FCF1, FERMT1, FGA, FGB, FGD6, FGFR2, FGFR3, FGFR4, FGG, FGGY, FHL2, FILIP1L, FKBP2, FKBP3, FKBP9, FLNB, FLRT3, FNBP1L, FNDC3B, FNTA, FOSL1, FOXA1, FOXA2, FOXA3, FOXO3, FOXP4, FOXQ1, FSTL3, FUT2, FUT3, FUT4, FZD10, FZD5, G3BP1, G6PC3, GABRE, GAD1, GADD45A, GALE, GALNT3, GATA6, GATAD1, GATM, GBP1, GCNT3, GCSH, GDA, GDF15, GDI2, GFPT1, GFUS, GGCT, GGH, GID8, GIGYF1, GJB1, GJB3, GLCE, GLIS3, GLO1, GLRX2, GMDS, GMNN, GMPR, GNG12, GNG4, GNL3, GNPNAT1, GOLGA4, GOLGA7, GOLGB1, GOLIM4, GOLM1, GORASP2, GPAT4, GPATCH4, GPC4, GPR155, GPR160, GPRC5A, GPT2, GPX2, GRB7, GRHL2, GRINA, GRTP1, GSDMB, GSDMD, GSTO1, GSTP1, GTF2F2, GTF2I, GTF2IRD1, GTPBP2, GTPBP4, HACD3, HADHB, HBEGF, HDAC2, HDGF, HEBP2, HELZ2, HES1, HHEX, HHLA2, HIBADH, HINT1, HIP1R, HK2, HKDC1, HMGA1, HMGB1, HMGB3, HMGN1, HNF1B, HNF4A, HNMT, HNRNPA2B1, HNRNPAB, HNRNPC, HNRNPD, HNRNPH2, HNRNPK, HNRNPL, HNRNPU, HOXA10, HOXA3, HOXA7, HOXA9, HOXB5, HOXB6, HOXB7, HOXB8, HOXB9, HSBP1, HSD17B10, HSD17B12, HSD3B7, HSP90AB1, HSP90B1, HSPA4, HSPA5, HSPA9, HSPB1, HTATIP2, HUNK, HYOU1, ID1, IDH1, IER3, IFI27, IFI6, IFIH1, IFIT3, IFITM1, IFITM3, IFNGR2, IFT57, IGF2BP2, IGFBP2, IGSF8, IL18, IL22RA1, IMPDH2, INAVA, INF2, INHBB, INO80C, INSR, INTS8, IP6K2, IPO5, IPO7, IRAK1, IRF1, IRF2BP2, IRF6, IRS2, ISG15, ITGA2, ITGA3, ITGA6, ITGB1, ITGB4, ITGB5, ITGB6, ITGB8, ITIH2, ITIH5, ITPKC, ITPRID2, IWS1, JAG1, JPH1, JPT1, JPT2, JUP, KBTBD2, KCNQ1, KCTD14, KCTD3, KDELR1, KDELR2, KDM1A, KDM5B, KDM5C, KDM7A, KHSRP, KIAA1671, KIF12, KIF16B, KIF3B, KIF5B, KIF9, KIFAP3, KIFC3, KIZ, KLF10, KLF3, KLF5, KLK10, KPNA3, KREMEN1, KRT17, KRT18, KRT19, KRT23, KRT5, KRT7, KRT8, KRT80, KRTCAP3, KTN1, KYNU, L1TD1, LAD1, LAMA3, LAMA5, LAMB3, LAMC1, LAMC2, LAMP1, LAMP2, LAP3, LAPTM4A, LAPTM4B, LARP1, LARP4, LBR, LCN2, LDLR, LENG8, LEPROT, LGALS3, LGALS3BP, LGALS4, LGALS9, LGMN, LGR5, LGR6, LIF, LLGL2, LMO7, LPGAT1, LRCH1, LRG1, LRP10, LRP5, LRPPRC, LRRC58, LRRC59, LRRC8A, LSM5, LSR, LTAP1, LTBR, LUC7L3, LURAP1L, LYPLA1, LYPLA2, LYPLAL1, LZTS3, MACC1, MAFK, MAGI1, MAL2, MALL, MALSU1, MANSC1, MAOA, MAOB, MAP3K13, MAP3K20, MAP3K21, MAP4, MAP7, MAPK13, MAPK14, MARCKSL1, MARVELD2, MARVELD3, MAVS, MCCC2, MCF2L, MCM4, MCM7, MDK, MED4, MELTF, MESD, MEST, MET, METAP2, METTL5, MEX3A, MEX3D, MFSD6, MGAT4B, MGLL, MGST1, MGST2, MGST3, MIA2, MID1, MISP, MKLN1, MKRN1, MLEC, MLF2, MLLT1, MLLT3, MLPH, MLXIP, MLXIPL, MMP14, MMP15, MMP24OS, MMP7, MOB3B, MOGAT3, MORF4L2, MPST, MPZL1, MRGBP, MRPL13, MRPL14, MRPL15, MRPL20, MRPL3, MRPL51, MRPL52, MRPS10, MRPS18B, MRPS23, MRPS31, MRPS33, MRPS34, MRPS35, MRRF, MSI2, MSMO1, MSRB1, MSRB2, MSX1, MT1E, MTCH2, MTDH, MTIF3, MTMR11, MTPN, MTSS1, MTURN, MTUS1, MUC1, MUC13, MUC3A, MUCL1, MX1, MYB, MYC, MYH14, MYL12B, MYO10, MYO1B, MYO1C, MYO1D, MYO5C, MYO6, MYO7B, MYRF, NAA20, NAV2, NAXD, NAXE, NBN, NCEH1, NCKAP1, NCOA7, NCOR2, NCSTN, NDFIP2, NDUFA1, NDUFA12, NDUFAB1, NDUFB2, NDUFB3, NDUFB4, NDUFB9, NDUFC1, NDUFS2, NEBL, NECTIN2, NEDD4L, NEK3, NET1, NEURL3, NFE2L1, NFE2L3, NFIA, NFIB, NFIC, NFIX, NHSL1, NHSL3, NIFK, NIPAL2, NKAPD1, NKD1, NLN, NME1, NMI, NNMT, NOL7, NOLC1, NONO, NOP16, NOP56, NOTUM, NOX1, NPAS2, NPM1, NPNT, NQO1, NR2F2, NRARP, NRCAM, NSUN2, NT5C, NT5C3A, NUAK2, NUB1, NUCKS1, NUCLEOLIN, NUDT15, NUDT5, NUTF2, OAF, OAS1, OAS2, OAS3, OCLN, OLA1, ORMDL2, OVOL1, OXR1, P4HB, PA2G4, PABPC1, PABPN1, PAFAH1B2, PAH, PAICS, PAIP1, PAK1, PARD6B, PARP14, PARP4, PARP9, PATJ, PAWR, PBX1, PCBD1, PCCA, PCK1, PCK2, PCLO, PCYOX1, PDCD2L, PDCD5, PDCD6, PDCD6IP, PDHA1, PDIA3, PDIA4, PDIA6, PDLIM1, PDLIM5, PDLIM7, PDP1, PDXDC1, PDZD8, PDZK1IP1, PEBP1, PERP, PEX11B, PFDN2, PGRMC1, PHB1, PHC2, PHF11, PHF14, PHGR1, PHLDA2, PIGC, PIGR, PKM, PKP2, PKP3, PKP4, PLCB4, PLEC, PLEK2, PLEKHA1, PLEKHA5, PLEKHB1, PLEKHG3, PLEKHS1, PLK2, PLOD2, PLOD3, PLP2, PLPP2, PLS1, PLS3, PLSCR1, PLXNB1, PLXNB2, PMEPA1, PML, PNKD, PNN, PNPT1, POF1B, POGK, POLD2, POLR1D, POMP, PON2, PPA1, PPA2, PPCS, PPDPF, PPFIBP1, PPIA, PPIC, PPP1R14B, PPP1R1B, PPP2CB, PPP4C, PRAC1, PRAG1, PRDX1, PRDX3, PRDX4, PRDX5, PRELID3B, PROM1, PROX1, PRP4K, PRPF19, PRPF40A, PRR15, PRR15L, PRRG4, PRSS22, PRSS3, PRSS8, PRXL2A, PSMA3, PSMA4, PSMB1, PSMB2, PSMB4, PSMB5, PSMB7, PSMB8, PSMB9, PSMC1, PSMC2, PSMD11, PSMD13, PSMD14, PSMD4, PSMD7, PSME3, PSMF1, PSMG1, PSORS1C1, PTBP3, PTCD3, PTGFRN, PTK2, PTK6, PTMS, PTPA, PTPN12, PTPN14, PTPN3, PTPRF, PTPRK, PTTG1IP, PUF60, PUM1, PUS7, PXN, PYCR1, PYGB, QDPR, QPCT, QPRT, QSOX1, RAB10, RAB11A, RAB11FIP1, RAB15, RAB17, RAB1A, RAB25, RAB2A, RAB32, RAB3IP, RAB5B, RAB7A, RABGAP1, RABL6, RAC1, RACK1, RAD23B, RALA, RALGAPA2, RAN, RASEF, RASSF7, RB1CC1, RBBP7, RBCK1, RBM47, RBP1, RBP4, RBPMS, RCC2, RCN1, RDH10, RDH11, REPIN1, RERE, RFK, RHBDF1, RHOB, RHOBTB3, RHOU, RHPN2, RIDA, RIGI, RIN2, RIPK4, RND1, RND3, RNF128, RNF170, RNF187, RNF43, RNF5, RNPS1, ROCK2, ROMO1, RPF2, RPL7L1, RPL8, RPN1, RPN2, RPS20, RPS27L, RRBP1, RRM2B, RRP15, RSL1D1, RTF2, RTKN, RTL8A, RTN3, RTRAF, RYK, S100A10, S100A11, S100A13, S100A14, S100A16, S100A6, S100P, SACK1H, SAMD1, SAMD5, SAP18, SAV1, SBSPON, SCARB2, SCCPDH, SCD, SCD5, SCML1, SCNN1A, SCRN1, SDAD1, SDC1, SDC4, SDHC, SDR16C5, SEC31A, SEC61G, SEC63, SELENBP1, SELENOF, SELENOP, SELENOS, SEM1, SEMA4B, SEMA6A, SEPHS2, SERINC2, SERINC3, SERINC5, SERPINA1, SERPINB1, SERPINB5, SERPINB6, SERPINE1, SERPINE2, SERPING1, SESTD1, SET, SETD5, SEZ6L2, SF3B4, SFN, SFSWAP, SH3BGRL2, SH3BP4, SH3YL1, SHB, SHC2, SHISA5, SHROOM1, SHROOM3, SHTN1, SINHCAF, SLC12A2, SLC16A1, SLC1A5, SLC22A5, SLC25A13, SLC25A23, SLC25A25, SLC25A39, SLC25A5, SLC29A1, SLC2A1, SLC35D2, SLC37A4, SLC39A14, SLC39A4, SLC39A5, SLC40A1, SLC44A1, SLC44A4, SLC4A2, SLC4A4, SLC5A1, SLC67A1, SLC7A8, SLIRP, SLPI, SMAD5, SMAGP, SMARCA4, SMARCC1, SMARCD1, SMARCD2, SMIM14, SMIM15, SMIM19, SMIM22, SMOX, SMS, SND1, SNRPC, SNRPD1, SNRPD3, SNRPE, SNRPF, SNRPG, SNTB1, SNX7, SOCS6, SOD2, SORBS2, SORD, SOWAHC, SOX4, SOX9, SP1, SP5, SPATS2L, SPIN1, SPINK1, SPINT1, SPINT2, SPP1, SPPL3, SPR, SPRY2, SPTAN1, SPTBN1, SPTLC1, SPTSSA, SQSTM1, SRC, SREBF2, SRF, SRI, SRP9, SRPK1, SRSF10, SSB, SSBP1, SSBP3, SSRP1, ST14, STAP2, STARD10, STAT1, STAT6, STAU1, STEAP1, STK24, STK38L, STX3, STXBP1, STXBP6, SUGT1, SUMF2, SUPT16H, SYBU, SYK, SYNCRIP, SYNGR2, SYNJ2, SYNJ2BP, SYPL1, SYT7, TACSTD2, TAGLN2, TAP1, TAP2, TARDBP, TATDN1, TAX1BP1, TBC1D23, TBCA, TBX3, TCAF1, TCEA1, TCEAL4, TCEAL9, TCERG1, TCF12, TCF7L2, TCIM, TEAD1, TEAD3, TEAD4, TECR, TENT5A, TES, TESC, TFDP1, TFF3, TFG, TFPI, TGFA, TGFB2, TGFBI, TGM2, TGS1, THOC2, THOC3, THOC7, TICAM1, TIMM13, TIMM23, TINAGL1, TIPRL, TJP1, TM4SF1, TM7SF3, TM9SF2, TM9SF3, TM9SF4, TMBIM1, TMBIM6, TMC4, TMC5, TMCC1, TMCO1, TMED10, TMED2, TMED7, TMED9, TMEM106B, TMEM123, TMEM176A, TMEM176B, TMEM205, TMEM214, TMEM219, TMEM245, TMEM258, TMEM33, TMEM45B, TMEM54, TMEM63A, TMEM68, TMEM87A, TMEM97, TMEM98, TMPRSS2, TMPRSS3, TMPRSS4, TNC, TNFAIP1, TNFAIP2, TNFRSF10B, TNFRSF11B, TNFRSF12A, TNFRSF21, TNFSF10, TNS4, TOB1, TOM1L1, TOMM20, TOMM70, TOP1, TOR1AIP2, TOX3, TPD52L1, TPI1, TPM1, TPM4, TPP2, TPRKB, TRABD2A, TRAF3IP2, TRAF4, TRAM1, TRAP1, TRIB1, TRIM15, TRIM2, TRIM24, TRIM31, TRIM4, TRIM47, TRIM56, TRIM8, TRIO, TRIOBP, TRIP10, TRIP6, TRNP1, TRUB2, TSC22D1, TSEN34, TSG101, TSN, TSPAN15, TSPAN3, TSPAN6, TSPAN8, TST, TSTD1, TTYH3, TUBA1C, TUFM, TUFT1, TWF1, TXN, TXNDC17, TXNRD1, U2SURP, UBA1, UBAP2L, UBE2H, UBE2I, UBE2K, UBE2L6, UBE2R2, UBE2V2, UBE2Z, UBR4, UBXN4, UCHL3, UFM1, UGCG, UGDH, UGGT2, UGT2A3, UGT2B15, ULK1, UMPS, UNC50, UPF3A, UQCRQ, USH1C, USP6NL, USP7, UTP14A, UTP4, VDAC1, VEGFA, VEZF1, VEZT, VIL1, VKORC1L1, VMP1, VNN1, VPS25, VPS35, VPS36, VPS54, VSIG10, VSIG2, VSNL1, VTN, VWA1, WASHC1, WASL, WDR43, WEE1, WFDC2, WFS1, WLS, WNK2, WWC1, WWP1, WWTR1, XAF1, XIAP, XPOT, XRCC5, XRN2, YAP1, YBX3, YIPF3, YIPF6, YWHAB, YWHAE, YWHAG, YWHAZ, ZBTB18, ZBTB20, ZBTB7A, ZC3H13, ZC3H15, ZDHHC9, ZFP36L1, ZG16B, ZKSCAN1, ZMAT2, ZMIZ2, ZMYND8, ZNF146, ZNF195, ZNF3, ZNF462, ZNF503, ZNF511, ZNF593, ZNF638, ZNF664, ZNF703, ZNF706, ZNHIT1, ZRANB2, ZSWIM4
Column: JCMM-28-e70142-s003.xlsx-Table_S8-Table_S8_The_characteristic_genes_of_Epi-11_cells_that_were_related_to_metastasis_between_non-metastatic_and_metastatic_CRC_from_TCGA

Genes (86): ANKRD10, ARGLU1, ATP11A, BICDL2, CAB39L, CARS2, CDC16, CDH17, COG3, CUL4A, CUX1, CXXC5, DIS3, EBPL, EDAR, EEPD1, EFNB2, EIF3H, EPB41L1, ETV4, FARP1, FKBP9, FOXQ1, GNG4, GRHL2, GRTP1, GTF2F2, GTF2IRD1, HOXA3, IGF2BP2, IPO5, IRF2BP2, ITGB5, ITPKC, KIFAP3, KPNA3, LAMP1, LMO7, LRCH1, MAL2, MANSC1, MED4, MRPS31, MTIF3, MTMR11, NAXD, NDFIP2, NEK3, NIPAL2, NUDT15, PABPC1, PERP, PFDN2, PHF11, PLOD3, POLR1D, POMP, PRR15, PTPN3, RTKN, RTL8A, SAP18, SDC4, SERINC3, SERPINE2, SMOX, SNTB1, SOWAHC, STK24, SUGT1, SYT7, TACSTD2, TFDP1, TGFBI, TM9SF2, TMPRSS4, TSC22D1, TUFT1, UBE2R2, UCHL3, UFM1, UGGT2, UPF3A, VPS36, WLS, ZC3H13
Column: JCMM-28-e70142-s003.xlsx-Table_S9-Table_S9_The_identified_metastatic_Epi_gene_set

Paper: PMC11499074
